Paper: PMC5580432
Gene lists read by software from the paper's tables and supplementary files (Rummagene). Names were converted to human gene symbols, whatever the organism studied; row order is not kept.

Column: f1000research-5-13399.nxml--Gene
Caption: with response to AZD0530 and erlotinib, and HGF expression with response to crizotinib ( **Table 1**)  List of known gene-drug associations with their effect size and significance in GDSC and CCLE.Gene-drug associations were estimated using the full panel of cell lines and AUC as measure of drug sensitivityBCR_ABLNQO1expressionBRAFALKEGFRfusionCDK4HGFamplificationMDM2ERBB20.24PDGFRAmutation0.06
Genes (9): ALK, CDK4, EGFR, ERBB2, BRAF, HGF, PDGFRA, MDM2, NQO1
